Gene lists read by software from the paper's tables and supplementary files (Rummagene). Names were converted to human gene symbols, whatever the organism studied; row order is not kept.

Genes (6): ACE HTR1A MAOA NOS1 NPSR1 SLC6A2
Column: 41398_2024_Article_2966.nxml-Table_2-Gene

Paper: PMC11258274
